Paper: PMC13723100
Source: Rummagene, which extracts columns of genes from supplementary tables. Genes are given as human symbols even where the study used another organism, and not in the table's order.

Column: v1.xml-Table_2-Name
Genes (9): EGFR ERBB2 JAK2 MAP2K1 MAPK1 MAPK3 MMP9 PARP1 PTGS2
